Paper: PMC12411834
Source: Rummagene, which extracts columns of genes from supplementary tables. Genes are given as human symbols even where the study used another organism, and not in the table's order.

Column: bsr-45-07-BSR20253141.nxml-Table_1-Gene; bsr-45-07-BSR20253141-s002.xlsx-Sheet1-Gene
Genes (9): FTO, ALKBH5, YTHDF2, YTHDF1, METTL14, METTL3, YTHDC1, YTHDC2, YTHDF3
